Source: Rummagene, which extracts columns of genes from supplementary tables. Genes are given as human symbols even where the study used another organism, and not in the table's order.

Genes (1011): INPP5B, MCL1, RIN3, RILPL2, ANXA11, TMEM154, MCTP2, ANAPC1, CD101, HK2, HRH2, GAB3, GPRC5C, CD83, B2M, CCL5, CLC, HCK, SMCHD1, SLAMF1, CSK, SLC44A1, IL10RA, COX17, DBI, RGS19, CHP1, TBC1D2, CCL4, ANKRD33B, TASL, ARAP2, SSH2, DYRK1A, NPTN, SDCBP, IL17RA, SOCS2, ANKRD44, HPCAL1, FOXO3, CCL3, OSM, ROPN1L, PLAUR, P2RX1, TMEM176B, ABTB1, DUSP1, SLC6A6, CEBPB, ALOX15, GMIP, IRAG2, CLMB, UCP2, ARL6IP5, OXSR1, RAB27A, SLC45A4, SLC12A6, ELOB, JUNB, CLK1, TRMO, IKZF3, AKR1C1, CDA, TP53INP1, HCLS1, MMP25, ACTB, CCNG2, FLOT1, FNDC3B, LGALS1, NIBAN1, FFAR3, LFNG, HSD3B7, LRRK1, ELMO1, PLPP1, OXER1, NCF4, CMTM2, S100A9, UBE2H, DOK3, CBX4, FRRS1, GCHFR, LYL1, DNAAF4, PTBP3, ARHGEF6, ESYT1, CD48, CCND3, THEMIS2, IL2RG, RELB, ARRB2, CD44, ARPC1B, MAST3, SNTB1, NR4A3, STAT4, HCAR3, FBP1, LIMD2, DACH1, CNR2, SGMS1, CYLD, EPG5, CPEB4, FBXW7, SLC2A3, DUSP5, BCL2A1, USP32, PTP4A2, TMEM176A, TXNIP, MNDA, BHLHE40, FRY, GNA15, KIF13A, GIPR, TET2, ADGRG5, TBXAS1, WBP2, NAMPT, TMBIM1, TRIM25, IL3RA, SLC39A11, STAP1, BCL3, PAK2, TPT1, MYH9, IRF2BP2, PIK3AP1, RASAL3, DUS2, SNAP23, HIP1, CD37, IPCEF1, GPR35, GPR42, CD82, SUSD6, CCPG1, PRG2, DDIT4, P2RY10, RHOG, MCTP1, NECAP1, ABHD5, SIPA1L1, IER3, DHRS7, PRG3, WIPF1, PARVG, JAML, LPIN2, GPR132, APBB1IP, TBL1X, B4GALT5, CLEC17A, MYD88, PIK3CG, LRRC25, CD300A, ADI1, CNBP, PPP1R16B, OSBPL3, FAS, PNPLA1, ARHGAP9, LPCAT2, ATP6V0B, PLSCR1, TNFSF10, DGKD, TEC, SNX20, CD86, TSPOAP1, SYNE3, TM6SF1, PLK3, NFE2, OPN3, MGAT5, GAPDH, CYTH1, SEMA6B, PNPLA6, MPZL3, ZC3H12A, CTNS, POR, INPP5A, RNF149, HACD4, FAM124A, GAPT, CAPZB, JAZF1, RAPGEF1, ADGRE3, ADIPOR2, AKNA, SIGLEC8, ADAMTSL4, ETS2, JARID2, KLHL2, P2RY14, DHRS9, SLC7A8, ARAP1, SMAP2, PIK3R6, SOCS3, FNBP1, LIPN, SIAH2, NCF1, TBC1D10C, HSD17B4, MAPK14, ATP6V0A1, TMC8, RAB44, KAT2B, CDC42SE2, G6PD, SGK1, TULP2, SFMBT2, BCL2, ACSM3, ABI1, CEBPE, INPP4A, CYBB, FERMT3, RPS6KA1, TRAF3IP3, P2RY8, SLC37A1, SLC43A2, SLAMF6, FBXL5, CTSC, STK38L, RAPGEF2, SEMA7A, STON1, RGS18, ITGAM, ARHGEF18, PLCL2, HSD17B11, GABARAPL1, SIRPB1, OSCAR, PPP1R18, STK4, ALDH3B1, NET1, YPEL3, USP20, CAPG, SEMA4A, PAFAH2, PTPRE, CAMP, STAC, CD84, GADD45B, IL16, HYAL3, ROGDI, NCF2, LPGAT1, TTC7B, PTPN22, CNN2, ALAS1, BACH1, MBNL1, C19orf38, CMTM7, CD244, KDM4C, HRH4, ADGRE2, CD53, MAP1LC3B, SCN4B, SIRPA, PILRA, DENND4A, ARID3B, ARK2N, ELF4, EBP, RAP1GAP2, PLA2G6, SLC19A3, FHL3, GALC, IVNS1ABP, PIK3CB, C1orf162, ZDHHC18, MXI1, MBP, ABCA7, SVIP, ANPEP, BIN3, EYA3, JPH2, UPB1, TYMP, CYRIB, QSOX1, CDC14B, IER5, NIN, ITGAL, CDC42SE1, SLC35F3, TAGLN2, HK3, ANKRD13A, SLCO4C1, CORO1A, GLIPR2, BSDC1, FGR, PTPRJ, PLCG2, RASGRP4, OLIG2, SYK, PSTPIP1, CTSA, HILPDA, HLA-C, MYO1G, GALNT10, PLD1, TPP1, LYN, PGD, DAZAP2, TGFBR3, ALDH1A2, CCDC69, CHST13, PATJ, ERO1A, PTPN6, GATA1, UNC13D, RNASET2, B3GNT5, PARP4, NFATC3, LAPTM5, TRIB1, GRAMD1B, TOM1, EVI2A, SLC9A8, SKI, PTK2B, NR4A1, STK17B, GGT5, ARHGAP30, ADARB1, FAM117A, CA8, KSR1, TMSB4X, CSF2RB, RALGAPA2, KLHL6, ALDOC, FOSL2, CFAP119, PIK3R5, SQOR, CD80, CKAP4, SIGLEC6, NFKBIA, CLEC12A, IL1B, EEF2K, NLRC3, TFF3, S100P, CYTH4, GNPTAB, MYL12A, VPS8, SEMA4D, S100A8, FAM107B, APOL4, SERPINB1, GLOD5, MSI2, MYB, OAZ1, CAMK1D, MAFF, FES, ACTR2, PADI4, BIN2, IL4R, RASSF2, TNFSF14, FYB1, AGTPBP1, ENPEP, AREL1, SOCS1, PRKCB, TNFAIP2, PRKX, SAG, FGD3, PICALM, ARPC3, ARHGAP18, PLXNC1, BLTP3B, FTL, VPS13B, CMIP, BIRC3, FCGR2B, RELL1, CACUL1, ASB2, SELPLG, LRG1, PTH2R, C5AR2, HSPA6, APOL3, MTMR3, CAB39, VSTM1, CD58, MAML3, SPAG1, GRK2, DENND5A, PGK1, ABCC4, TMEM120A, SFXN1, TMEM273, MAP3K8, BID, BCL6, IRS2, STARD4, EVI2B, NLRC5, EXOC6, OSTF1, GALNT6, ITGB2, BMP6, LCP2, EDEM1, SPN, SFT2D1, TRPM6, HELB, SMIM35, ARLN, DIAPH1, NABP1, PAPSS1, UBASH3B, MXD1, TMC6, GK, PFN1, BTNL8, PTPN7, OLIG1, NFE2L2, UBE2F, RIPOR2, PIGX, TIMP2, ICAM3, TNIK, NFKBID, NINJ1, MEI1, CPD, MYO1F, ISG20, RHBDD2, PTPRC, HYCC2, ATP2A3, SNX9, ZFP36, GCNT1, PRNP, ATP6V1B2, EML4, TSPO, PRKCD, EFHD2, PDE3B, ARPC5, BICDL2, TALDO1, LYRM1, TMEM71, TUBA4A, USP4, CXCL8, WDR1, SERPINA1, PLEKHA2, GPAT3, TGFBR2, COTL1, GTPBP1, JMJD6, CYP1B1, S1PR4, ZNFX1, NDFIP2, TESC, CYSLTR1, ADAM8, ALOX5, STON1-GTF2A1L, GSR, RAB37, SQSTM1, PLD3, DPEP2, EIF4E3, TAPBP, LIMK2, IL1RAP, FRMD4B, CDK15, SLC35A2, BTBD9, FBXO6, CD24, CYBA, CD4, ARPC2, CCR3, LRRFIP1, SERPINB2, PRR13, CSF3R, LGALS12, MYO9B, ZBTB18, PPP2R5A, BIRC2, MANBA, NHERF1, GLI2, FMNL1, CFLAR, NEDD9, ATP6V0D1, HLA-B, PIK3R1, FPR1, ACSL1, KDM4B, SHKBP1, DOCK8, TPI1, CSF1, IKZF1, CYTIP, CYFIP2, RASSF5, TRAF3, SMPD3, OTUD5, NR4A2, CNST, PYCARD, S100Z, CST7, SLC10A7, CD55, DUSP16, TXK, SPI1, DENND11, NTNG2, SLC29A1, CASS4, ACOT11, GPI, UBE2QL1, SULF2, PILRB, ATP8B4, PELI1, EHD1, PIM2, TYROBP, REL, IKZF2, CYB5R4, NCOA4, APOBR, UBAP1, CCDC170, GNG2, TIPARP, CSF2RA, RASA2, S100A6, VASP, NPL, CCR6, KCNE1, ZNF597, RNF168, MBOAT1, NFKB1, FOXN2, BTK, DHX34, DENND1C, ATXN7, CFD, HIF1A, ARRDC1, GPX3, MYL6, MED13L, ADGRE1, NCKAP1L, AFTPH, BTG2, ELL2, SLC45A3, GLUL, RAB11FIP1, DGAT2, PTAFR, ADPRH, PTPN1, TSC22D2, CD300LB, HVCN1, GNAQ, LYST, RAB3D, STK17A, ACSL4, CAPZA1, SOS1, CRIP1, EGR3, DCUN1D3, SYNGR2, ZBTB7A, KCNAB2, EGR2, IL1A, ARL4C, IL33R, SLC26A4, RGL4, ABTB2, ABTB3, PLCB2, TNFAIP3, CCL20, MTF1, ARPC4, ALOX5AP, AGTRAP, ARSB, PEX11G, GPSM3, TAGAP, VSIR, ANKRD12, SORL1, CKLF, MR1, EGR1, SLC16A3, ANKRD13D, PYGL, PIP5K1C, VPS9D1, ATP5F1E, G0S2, TPM3, ARHGAP26, NAA80, MBOAT7, CISH, RARA, ZER1, SIGLEC10, SLC7A5, ABCG1, SUSD1, EPB41, FGD4, FOSL1, CR1, RNF166, HSPA1A, CCL23, IL2RA, GMFG, WWP2, R3HDM4, RBPJ, ADD3, RNF144A, EPX, MDN1, DAPK2, DOK2, SPNS3, SLC4A8, MOB1A, B3GNT8, FUZ, TCIRG1, KIF21B, LTB, STAT5B, C11orf21, GPR160, ARHGAP25, MSRB1, SH3BGRL3, CHPT1, GRK6, KBTBD8, PLEKHG3, CLU, STAM, PRSS33, EMB, ARHGDIB, SRGN, DEF6, C16orf54, PYROXD2, PPP1R15A, DUSP6, PTGDR2, ELF1, CMPK2, SLC28A3, ADAP1, NOD2, LRCH4, UPP1, EEPD1, CEBPD, GALNT3, CAP1, XPO6, MFNG, AOC1, LDLR, DENND3, CCL2, CD300C, TNFRSF1B, ABHD2, MAPKAPK3, GNAI2, EMP3, NRIP3, CHST11, IER2, DENND1B, TUT7, GRB10, GPR65, ATG7, CMTM6, KMT2E, PDE4A, VDR, ACTR3, FBXL13, PSTPIP2, TRERF1, EEIG1, LCP1, C9orf78, SH3KBP1, MAX, FFAR2, AQP3, SLA2, MCF2L2, WSB2, CCL3L1, DNAJC5, AVP, PIK3CD, NLRP12, TAPT1, CD52, CELF2, NFKBIZ, C3AR1, YES1, LST1, ARHGAP4, SP4, ADGRG3, MECP2, HCST, SOS2, PTGER2, IL18R1, EXOC3, ZBTB7C, FLI1, CAMK1, IQSEC1, CCK, S100A11, NDRG1, PKM, ACTG1, PLP2, SYTL1, TAOK3, LTC4S, TMEM164, GCA, BPI, IFITM2, STX11, PLEK, RAB11FIP4, SLCO3A1, RNF24, ARHGAP15, LIPC, PHTF2, IL1R1, NFIL3, ITGB7, CDKN2D, AREG, PRMT2IP, PIM1, SYAP1, ADGRE5, PIP5K1B, BCL2L11, SPPL2A, CCR1, LSP1, NDUFV2, HLX, PSD4, UTF1, CFL1, RAB8B, TAFA2, NCOA3, ENTPD1, GRB2, TNFAIP8, HLA-E, HSH2D, RAC2, PNRC1, ASAP1, PDE4D, TSTD1, ITGAX, CSRNP1, TEX30, B4GALT1, PMP22, STK10, RNF19B, ICAM1, FCGR2A, CALM1, CCL4L2, OLR1, REPS2, FTH1, CORO2A, EIF1, SP140, RUNX1, ATP11B, TMEM156, TGFA, MPP1, SRPK1, ORAI1, C12orf75, PLAAT5, PSEN1, CD164L2, TKT, STXBP2, CDK17, LRIG1, TLE4, MOB3A, PLXNA4, PRKCZ, METRNL, SYNE1, LRMDA, S100A4, PDK1, C5AR1, MCOLN1, BANK1, ITPRIP, EREG, ARG1, RFLNB, RANBP9, PRDM1, ARL5B, CCDC88B, CD300LF, TRPV2, NADK, SYNJ1, LIN7A, ACAP1, XYLT1, SAMSN1, RCSD1, CD69, CSTA, DOCK11, IL5RA, USP15, GLO1, SORD, PHLDA1, ADORA3, PRKCA, ELOVL5, WAS, IRAK3, DOCK2, RXRA, IL18RAP, RTN3, MAP2K3, FCER1G, RELT, PRR5L, BMAL1, SAT1, CD200R1, TGFBR1, SKAP2, TRIM24, RHOH, TCP11L2, CAT, SIGLEC14, STXBP5
Column: 41592_2024_2172_MOESM3_ESM.xlsx-neutrophil-genes

Genes (1021): DBF4, PXK, STN1, HHEX, RNASEH2C, EIF3L, ELMO1, NFE2, DUSP2, IL3RA, DNAJC13, TMEM131L, MCU, RPS29, CXorf38, FTL, CLTCL1, CA2, SLC25A40, MZT2B, RPL30, SDCCAG8, RREB1, TOP1MT, SUCO, CLEC5A, EIF3M, PLAGL2, RASSF2, ABHD5, TRIM25, MAPK1, RASGRP2, MED13L, TLR4, FOS, LARP4B, RETN, EEF1A1, SAMHD1, BASP1, NQO2, ADIPOR2, NUP50, PAK2, ARPC1B, FDFT1, MATN2, TMSB4X, PIK3AP1, TIMP2, PSAP, PPA1, RPL37A, METTL9, PAM, RALGAPA2, DENND1A, ACADM, RPS13, DOCK5, SLC28A3, GCA, RPL23, SP100, CBL, STK4, RPL29, NUP98, IQCB1, SH3BP1, GFI1, FGR, SERP1, RGS19, STK26, RPLP2, SYTL1, CD68, SEPTIN6, DENND4A, CISH, ANKRD28, CEBPD, MTMR6, RUNX1, RSL24D1, FAM162A, IRS2, SLCO4C1, RIOK3, MLC1, FLI1, FHIT, CD302, EDEM3, RSL1D1, INSIG1, IPCEF1, ZDHHC2, LITAF, CYFIP2, CGAS, PPIP5K2, CFD, ZMYM4, PSMA1, PHIP, STING1, OXA1L, CASP8, RGL4, HIP1, ZBTB7A, PTPRC, NOCT, KLF10, ALDOA, NKG7, PKM, CD300LF, CNOT6, RNGTT, NR6A1, RAB11FIP1, TANK, WAPL, FMNL1, IRAG2, HCST, HCK, MBD4, RPS19, PHF19, N4BP2, THEMIS2, RPS23, ABCB7, PRKCA, RPS10, UBAC2, GAS7, CLEC12A, USP48, GPR160, THOC7, ADPGK, MOB3A, CAT, PRKAG2, RPS28, HIPK3, RACK1, PTPN6, PTBP3, DIAPH1, VMA21, RPL18A, ZXDC, METAP2, SIRPB2, KIAA1958, SLC12A6, TENT2, PPP6R1, RAB32, WAC, TBL1XR1, HNRNPU, RCSD1, ENTPD7, SLK, MIDN, RPL18, RCOR1, BTG1, CYBA, DOCK11, OAZ1, ZC3H3, RPS21, TNPO3, MYO1F, MSRA, RPS3A, C21orf91, S100Z, TALDO1, ENO1, TAGAP, ACAP2, DARS1, NUP210, SNTB1, DOCK2, ALPK1, TESC, CUX1, CSTA, RPS7, WWP2, P4HB, RPS2, SH3KBP1, HRH2, GPD2, CORO1A, ADISSP, BRAF, MCL1, EIF4B, CBX4, MBP, UBE2D1, COX7C, SP1, ITGAL, NCF2, LPCAT2, PDE3B, ENOSF1, OOEP, PSTPIP2, INPP5A, ABHD18, LRMDA, RAB7A, FCN1, FGD4, RPS8, SPIDR, ACSL1, RPL38, RPL27, LNPEP, ARHGAP15, KDM4C, DUSP1, AGTPBP1, KIAA0930, DAZAP2, ATAD2, USP25, CD24, PGM1, RPL22L1, PHF7, TNFAIP8, ATP5MJ, RPS27A, ARHGEF18, C1QTNF4, GCNT1, PLEK, PDS5A, EIF3E, KMT2C, RGCC, PPARG, C1GALT1, NDRG1, SERPINB1, RPL35A, RPL7A, CORO2A, FBXW7, KLHL8, MACROH2A1, PLAC8, RPL12, ELF2, RSBN1, VAV1, PCLAF, DOCK8, MTPN, H1-3, EVI2A, RP2, PIP4P2, CD48, SLC39A11, ZNF438, TESMIN, LRG1, EAF2, CDT1, DEK, GAB2, RPL8, RPS4X, NGLY1, DIAPH2, RPLP0, UIMC1, ETFA, CTSG, PCM1, FBXL5, RPL28, DOK3, MANBA, RPN1, RPL13, TXN, FCAR, LTC4S, HADHA, SNX27, RIN3, PPP4R3B, ROGDI, UHRF2, C19orf38, MS4A3, RPS3, APPL1, RAP1GAP2, MYADM, P2RY8, CELF2, SLC25A6, GPCPD1, LYN, SIGLEC14, TMEM97, TRA2B, USP15, POLE, KCNE3, RPL34, MAZ, RPS17, H1-0, RNF138, ACTR3, CD44, STXBP5, NOP53, SMCHD1, CLMB, HDGF, MAP2K3, DENND10, SCGB3A1, PLIN2, TAOK3, PARVG, ATG7, FERMT3, MYB, BST1, EMB, GNAI2, TFRC, TENT5A, RNASEH2B, EVI2B, STIM1, SPI1, SUZ12, ANP32E, NPM1, QSOX1, NCOA4, TXNRD1, PTGER4, CELF1, KCNAB2, RPS11, MCRIP2, RRAGD, TCIRG1, CD58, UQCRB, RASSF1, CLINT1, ARHGAP4, PTPN12, RPE, CYRIB, KBTBD11, VEGFA, EIF3A, LTA4H, CSGALNACT2, PTGES3, RPS27, YTHDF3, ARID3A, HSD17B12, PARP8, DDX3Y, PNP, FBL, LRRFIP1, MT-ND1, MAP3K2, TSC22D3, RAB5IF, FXYD5, EMILIN2, LSP1, AP3S1, MTARC1, PLPPR3, SIK3, ITGB2, ADK, SLC16A3, S100B, HMGN1, ARK2N, RPS20, LAMTOR4, SCAF11, VAMP8, KAT6B, ETV6, SPAG9, ZNF770, EIF3D, FAM241A, FIG4, CERT1, TRERF1, AGPAT2, SF3A3, NSA2, ZNF518A, AKAP10, DGKZ, ZBTB16, RPS25, SLPI, MRPL33, P4HA1, SIGLEC5, GRB2, SYK, NCEH1, FES, EXOC6, CDA, RPL31, UBAP1, STXBP2, AK2, IMPDH2, GBE1, INTS6, TLE4, SLCO3A1, FCER1G, EEF1B2, STX11, IRAK3, DCAF6, PDZD8, SYNGR1, RSRC1, MICU1, CAPZA1, SKAP2, EIF3H, BPI, MAN2A2, MAP4K2, SPN, TOMM7, TAF1D, MPO, MPP7, YWHAG, CANX, ICAM3, GNPTAB, PLD1, RASSF4, TRIB1, CEP152, GYS1, ADGRE5, MTF1, AGTRAP, RPS14, SLC75A1, COL17A1, NACA, INPP5D, SAT1, NFAM1, RPL17, ATP8B4, UBXN2B, CST7, RHOG, FAU, FAR1, UBA52, ARHGAP9, FBXO34, STT3B, ASAP1, MTMR3, TBC1D2B, SNX3, ACSM3, PGD, SNX10, RAP1A, RPS18, RTN3, FADS1, ABI1, CSDE1, XBP1, CEBPE, RAF1, SLC22A31, ZNF652, LNPK, PRAM1, AZU1, AP3B1, PADI4, TRAPPC11, CEP128, IRF2BP2, LBR, RPSA, ECHDC2, ATF4, RPL6, GLRX, BIN3, STK17B, HPCAL1, EIF2S3, ARFGEF1, DMXL2, ELF1, PPIA, SLC39A8, OSGIN2, COX17, ADA, PNISR, DNAJC3, BAZ1A, PRKCD, LRPPRC, H2AC20, GRK6, CD55, PAN3, PRTN3, IGFBP2, GCHFR, ATG16L2, PLSCR1, F11R, SLC36A4, TPP1, KDM6A, ARHGDIB, CITED4, TMEM71, PSTPIP1, RPL23A, RPL39, GPSM3, PTPN22, TUBA4A, TEX2, HYCC2, AZIN1, PIM1, CITED2, HAL, ATP5MC2, CEACAM8, PABPC1, SSR1, CNBP, RPL37, RPS6KA1, MSRB1, KDM1B, MBNL1, ELL2, PDCD6IP, BNIP3, TFDP1, KLF4, NAPRT, TPI1, G3BP1, LYST, RALY, LSM6, LAMP2, NCKAP1L, DENND3, ACTR2, CCDC88A, HINT1, PIKFYVE, LIN28B, RRM2, TKT, TOP2B, HIPK1, RPL14, IPMK, CAB39, CCNL1, RAB27A, SLC35F3, RNF181, GRK3, CDC42SE2, SRPK1, RPS5, MGST1, MEGF9, RFLNB, TOPBP1, RPL36A, UGP2, AOAH, CSNK2A2, LYPLA1, MYO1G, DGKG, TRAF3IP3, KDM2A, PHF3, TPT1, S100P, LAPTM5, ABRACL, LYL1, AGO3, FAM107B, CSF2RA, EDEM1, C1orf162, LAPTM4B, SPNS3, PRPF40A, GALNT3, NUP214, ANP32B, MCTP1, SREBF2, STAG2, MARCHF7, PCBP2, RAB10, CEBPB, PPP2R5A, ERP29, OXR1, SRSF3, RPL27A, SLC71A2, PNRC1, ACSM1, ZNRF2, PLCXD1, COL23A1, CFLAR, MNDA, PIK3CB, COX8A, PCBD2, SERPINB10, ZBTB44, MGAT4A, EIF4EBP2, MT-ND2, ADGRG3, IKZF1, MYC, CYBRD1, PSEN1, PTK2B, RILPL2, CNN2, CNOT1, ADAMTSL4, OSBPL1A, CEACAM4, RPS24, MIER1, CCT8, TRIM16, BTF3, SP3, PTPN7, CEP170, EGR1, LMBR1, CHKA, RPL21, DUT, ZNF395, RPL36AL, MAP3K5, COX4I1, MZT2A, H1-10, VPS35, COP1, GMFG, POLR1D, DNAJC5, PDE4D, SVIP, PRR13, SRP72, ANKRD13D, AFTPH, ARG1, OSCAR, HMGN2, SRGN, MFSD1, LRPAP1, LCP1, RELL1, CDV3, UQCRH, SNRPD2, LRRC75A, TREM1, AZI2, PCNX1, TMC8, CENPC, AFF1, COTL1, RPS15A, TET2, APMAP, TM7SF3, CHI3L1, ZNF516, TRIM14, TYROBP, RPL4, TMEM170B, SPTLC2, NUFIP2, HSD17B11, RPL13A, PGAM1, IL6R, TMEM87A, ARL8B, PHKB, SLC22A4, PHKA2, ZNF207, ARHGAP26, NFIC, CHST11, WAS, RPL24, PTP4A2, HDAC4, CDC42EP3, SQOR, RRP12, SNRPE, DEFA4, SLC22A15, SERPINB2, LMNB1, TPM3, JUNB, RC3H1, RPL19, RPL36, C1RL, NT5C2, LMO2, ARL11, RNASE3, TEX14, FUT4, VSIR, RABEP1, CREG1, APEX1, SLC5A10, MIS18BP1, ACTN1, NSUN5, FNDC3B, PRKCB, PKN1, P2RX1, HMGA1, S100A9, RPL22, RALBP1, RPS6, CLEC11A, TMEM258, RPLP1, DPYD, CTSD, RAB5B, H4C3, GDI2, CD33, RPL26, CNTRL, ACAP1, FAH, PA2G4, SLC38A10, GRK2, LRP3, BIN2, TUBGCP3, DACH1, ZFP36L2, CCNI, TFEC, SELPLG, MIF, TRIQK, ATP5F1A, RPS15, GMIP, MT-ND4L, RPL7, ZC3HAV1, TSPOAP1, PCBP1, DCAF7, UVRAG, FLNA, TLR2, GAPT, SQSTM1, EEF2, COMMD6, SORL1, CYBB, HSPD1, MCTP2, CNIH4, CYTL1, KLF6, CEBPA, PRSS57, ADAM17, RPS16, IL17RA, SLC25A33, RPL5, PTPRJ, RPL10A, BRI3BP, PYGL, M6PR, B3GNT5, SNRPF, APLP2, RAC2, CEP350, ARLN, MID1IP1, AIF1, IFNGR2, ZNF804A, POLE3, RPS26, FXR1, UXT, HMGB2, GNAQ, H1-5, PGLYRP1, ATP6V1A, HNRNPA1, MPC2, FOSB, GPI, GGT5, RPL3, ADSS2, LAIR1, ARHGAP45, KPNB1, DNM2, PLEKHA2, PPA2, MAPK14, TBC1D10C, ORAI3, DOP1B, RPL10, PIAS1, ARRB2, RPS9, MIA2, PTPRE, ARRDC1, PLCG2, APBB1IP, ANXA3, RNASET2, SUSD3, UBE2W, SLA, RELT, TMEM123, STK10, SND1, RNASE2, ATP11B, WDFY2, PGK1, GAPDH, COX7A2L, PIK3CD, CCDC170, RPL41, OS9, ANLN, NUCB2, PIGB, TSPO, NONO, GSTP1, DENND5A, MSN, EIF3B, VRK1, CSF3R, MYO9B, RPS12, DCP2, ALAS1, TNRC18, CDCA7L, TCF7L2, RPL9, H2AZ2, ZYX, RCC1, CILP2, CTSC, AGPS, ARHGEF6, HSH2D, MED30, PTMA, RPL15, RNF24, SLC44A1, LST1, ITGA4, RAD23A, GLIPR2, PYCARD, RBPJ, PPP1CC, CCDC88B, SFT2D1, APRT, ERLIN1, ME2, SLC2A5, UBE2E1, IER2, AFF2, SRSF5, C6orf62, PFKFB4, ANXA1, ANXA6, EIF2A, PIEZO1, SHOC2, IL1RAP, RBL1, RHOT1, AP5B1, MAPKAPK3, PROK2, LDHA, LYZ, RTN4, MTDH, RPL32, FOXO3, LIN7A, C11orf21, TBL1X, ANXA11, TOR1AIP1, CAMKK2, ALDH3B1, ABCC1, RPL35, ZNF292, GYG1, ATP23, PPP1R12A, QTGAL, S100A8, RAB37, SERTAD2, ENTPD1, RPL11
Column: 41592_2024_2172_MOESM3_ESM.xlsx-mono_prog-genes

Genes (1018): TAF10, CD33, NDUFV2, SQSTM1, UBE2W, SLC7A7, CSTB, EMP3, DOCK11, TLR4, MPC2, PECAM1, ZFP36, GRK2, LRMDA, DENND3, BIN3, TPT1, FUCA1, RAB11FIP1, SYK, OLFM4, MNDA, MYO9B, FRAT2, LRG1, RIPK2, CCL3L1, MGAT1, CTSC, CHMP4B, AZI2, STK17B, ATG16L2, FTL, VSIR, CDKN1A, FCN1, PTPN12, NAAA, SERPINB8, WBP2, CHP1, MYL12A, REL, FLNA, ABCG1, LDLR, SKAP2, TSC22D3, BTG2, SERPINB1, SPI1, TMEM131L, PKM, GNAI2, H1-2, EGR3, PICALM, ANKRD44, ZNF217, BCL2A1, UBE2R2, CNPY3, LYN, CCDC88B, PHF21A, CTBS, CLEC5A, ANXA1, MITF, HBEGF, SNX8, GPD2, IPMK, ARPC1B, IFNGR2, BPI, PSAP, PLCXD1, CYSLTR1, ACSL1, MSRB1, ORAI1, MAPK1, CYBB, KIF13A, CLIC1, PGLYRP1, ECH1, JMJD1C, HCST, SNX2, STAC, MATN2, GRB2, FBXO34, CSF1R, ARHGAP30, PTPRJ, ITGAX, UBE2B, CPPED1, S100A11, RNF149, ADA2, ZNF467, ATP6V1C1, SIGLEC5, ADPGK, PTPN6, TAFA2, ANXA3, C11orf21, CLMB, FKBP15, UBXN11, GBE1, ELF2, OSTF1, H3-3B, PIK3R5, LSP1, PILRA, ICAM3, IL1R2, ACADVL, SERP1, CTDSP1, HIP1, EVI2B, KDM2A, CYP1B1, LIPC, SMCHD1, LSM6, MALT1, S100P, SLC31A2, GLCE, RNF24, WWP2, ZFP36L2, CEACAM1, EHD1, TXNIP, HAVCR2, KLF10, FCAR, USP25, DOCK8, IER3, PLSCR1, COX7A2L, RELL1, IRF1, MXD1, ACP3, RBPJ, VASP, OSGIN2, RXRA, ARHGEF18, TXN, NAIP, ZBTB7B, IKZF1, GNAQ, VNN2, GLIPR2, SRSF5, CDC42EP3, DLEU7, AZU1, IVNS1ABP, HSD17B4, RAP1A, IER5L, PLEKHB2, TRPM2, RFLNB, SYTL1, CD4, RBM47, MPP1, UGP2, NUP214, RASSF2, MBP, ELL2, ANXA5, TET2, ATP11B, KDM7A, CCR6, S100Z, UBALD2, MKNK1, EXOC3, CORO1A, IL17RA, ZNF710, RAB7A, PLEKHM1, FOLR3, DPYD, PITPNA, RGS19, PHF20L1, YES1, STK38, NCKAP1L, KLHL2, RAPGEF1, ACTR3, ACTN1, SYF2, HRH2, OGFRL1, TLR1, TANK, DENND5A, FERMT3, DDX60L, TRIM22, GLRX, UBAP1, CCDC170, ADGRE5, MAP3K1, NRG1, AGTRAP, XRCC4, GPCPD1, PSEN1, CREB1, ARPC3, EGR1, CD36, RNF130, ATG7, ADAMTSL4, SLC16A6, LTF, SLC12A6, IL13RA1, BDH1, EGR2, VAMP8, RETN, MYO1F, CSF2RA, B3GNT5, GRINA, PKN1, HLA-E, SIRPA, TMSB4X, ZYX, MGAM, MYOF, LYZ, CTSS, VCAN, IL1B, LTB4R, TYMP, PTAFR, NFAM1, CASP8, DENND1A, ARF6, SP3, PDE1B, IRAK2, MBD4, MPO, IGSF6, RAB37, CTSB, CEP170, RAC1, CHI3L1, FLOT1, TFEC, EIF5, RPS6KA1, SRA1, SAT2, MXI1, PPP1R15B, NDRG1, AGTPBP1, ORAI3, SIGLEC14, PNPLA6, ACSL3, DIP2B, PYGL, PCM1, KLF4, MGAT4A, MAPKAPK3, HAPSTR1, AQP3, ELL, SLA, GPR35, ATP6AP1, LILRA2, CRYBG1, RAB8B, H3-3A, SP100, PXK, TNFRSF1B, WSB2, GPI, TAOK3, LRRC25, RAB20, CEBPA, DOK3, USP4, IL3RA, NSUN7, PCNX1, CAPG, CH25H, ZNF385A, WAS, CBL, FBXL5, TMEM170B, NRDC, FCGR3B, SLCO4C1, DAPP1, PARVG, SOWAHC, MAST3, ARLN, RGCC, NPEPPS, MAFF, PHLDA1, NHERF1, GPR141, FCER1G, PLA2G7, CSTA, IQGAP1, SAMD8, NFE2, GLUL, UBE2D3, HLA-B, GSAP, CD53, PAK2, RAF1, CASP4, FGD4, ARHGAP9, SGK1, NACA, DMXL2, BST1, PIP4P2, LCP1, SLCO3A1, C1RL, HMGCR, SPN, RHOA, GPSM3, TYROBP, GRID2, MOSPD3, ALPK1, AQP9, RARA, MPHOSPH6, ANKRD13D, PHLPP1, LILRB3, ASAH1, DCP2, EXOC6, TGFBR1, F11R, RASGEF1B, PLP2, NLRC4, SNX3, DOK2, ARHGAP18, P2RY13, CD86, TGFBR2, MOB3A, STING1, IL1RN, NAMPT, LTB, CDK5RAP2, CEBPD, DNM2, ELMO1, PPP1R15A, SETX, ABHD5, CAB39, CPVL, FPR1, EGLN3, CAPZA1, TLR2, SULF2, CD69, PLEKHO2, CISH, RTN3, CYRIB, MCL1, RTN4, STK4, LST1, CDKN1C, BLVRB, C19orf38, PLAUR, TIPARP, HIPK3, IQSEC1, ADCY7, LACTB, HEXB, SLC24A4, LAMP2, CCNI, FAR1, ALDH3B1, JUN, PPP2R5A, QSOX1, CPEB4, ABCC3, CCPG1, IRF2BP2, PIK3AP1, CXCL8, PDXK, ANKRD55, GMFG, P2RX1, FGR, PPT1, PCBP1, FMNL1, DUSP1, TPP1, MLKL, ALDH1A2, TRIB1, GAB3, ACTB, SBF2, NINJ1, CD55, NRBF2, RCOR1, ARL6IP5, SIK3, NRP1, FIG4, MMP19, WDFY4, NEDD9, IDI1, PELI1, SLC43A2, PAX8, NUMB, ATP6V0E1, IFNGR1, FOXO3, HP, CEACAM4, SLC6A6, SMAP2, N4BP2L2, FOSB, PPARG, KLF2, DENND4A, PREX1, YPEL5, VIM, PTGER4, LYST, IL27RA, JUNB, ITM2B, TMEM176B, RASA2, CD14, PTPRE, ICAM1, TMEM176A, SHOC2, HLX, MRC1, FPR2, CTSD, MTPN, SH3BP1, CCDC69, ZNF207, CLEC7A, ARHGAP26, BTG1, PGD, TMBIM4, TMEM71, SH3KBP1, ARPC2, SVIL, C5AR1, CD58, AKNA, ITGAM, CREB5, JARID2, MTMR3, ROPN1L, MMP25, GGT5, AP5B1, PNPLA8, NCEH1, COP1, CD101, FCGR3A, ENSA, DAZAP2, SLC37A2, SOD2, LRPAP1, HCLS1, TGOLN2, LBR, TWF2, EML4, S100A8, ABTB1, ACSL4, STX11, SAMHD1, PMAIP1, SQOR, RASGRP4, TBXAS1, MTMR6, USP8, MCEMP1, CFD, LRRK2, YPEL3, AGPAT2, CYTH1, PLIN2, RAC2, KIAA0232, GCHFR, ARAP2, LAPTM5, TOMM7, SECISBP2L, CLEC12A, RC3H1, LCP2, CORO1B, PLXDC2, SAT1, DENND11, MCOLN1, IRAK3, DOCK5, ADAP1, GAS7, NLRP1, NKG7, AHCTF1, SDCBP, RAB1A, FXYD5, MEFV, NABP1, DOCK2, PFN1, FTH1, CD52, IQGAP2, CXCL1, ZDHHC20, CR1, SH3BP5, BRI3, CAT, RBMS2, EFHD2, RILPL2, SELENOT, ELF1, SUSD3, CST3, EIF4EBP2, MYH9, CLEC4A, PPP1R18, RHOT1, DCPH1, USP15, NLRP3, MACROH2A1, OSBPL11, UPP1, AOAH, RNF181, SMCO4, PNRC1, ADSS1, RP2, IL7R, TMEM273, ATP6V0B, TPM3, PTPN22, ADK, MIDN, APH1B, SLC39A11, PTPRC, TMEM127, ITGB2, DSC2, MAFB, ARHGAP25, JDP2, TREM1, RAB10, NPL, TNFAIP2, C21orf91, CTSZ, ARRB2, SCARB1, HCK, TNFRSF10B, IL4R, ALDOA, ATP2B1, MCF2L2, CNBP, PTK2B, ZFP36L1, THBD, RAB5IF, PRAM1, MCUB, GRK3, TRIM38, TAX1BP1, PFDN5, ASAP1, TOM1, MAP2K3, ARHGDIB, IL6R, APBB1IP, IER5, UQCRB, PTBP3, TESC, FGD2, BIN2, MEGF9, IL2RG, N4BP1, CD300LF, KCNE3, TMEM167A, BID, CMTM2, RASSF4, PTGS2, CDA, CD74, PRR13, THEMIS2, GAA, SOCS3, MYO7B, COTL1, C1orf162, S100A12, H2AJ, ERRFI1, CCR1, MMP24OS, TBL1X, MYO1G, NFKBID, INPP5A, AIF1, RAB27A, NCF4, EIF1, BCL2L11, GPR132, CXorf38, PADI4, LAMTOR4, PROK2, HK3, SNX10, SLC22A15, TOX, SORL1, UBXN2B, DENND10, STEAP4, IL1RAP, CD68, CYSTM1, FGD3, NFKBIA, S100A9, WASF2, CYBA, PRMT7, EPB41L3, H2BC5, SPAG9, RESF1, NQO2, CRK, NEU1, NOD2, H4C8, CD164, TCIRG1, CASP1, EMILIN2, CLEC4E, GCA, RTF2, PYCARD, FOS, MGST1, TRIM25, PIGX, RBP7, SLC11A1, GLIPR1, ANXA11, SRGN, ABR, UBE2H, SORT1, GYG1, CSF3R, GAB2, NT5C2, SFT2D1, CAP1, FLVCR2, BLTP3B, SIRPB2, TOB1, GRK6, CFP, FCGRT, RELT, DIAPH1, MYL12B, NFIL3, CARD19, APOBR, PDE3B, CCNL1, TAGAP, OAZ1, DCUN1D3, APOL4, NCOA3, AKIRIN2, CD302, TNF, STK10, CALM1, SLC22A4, CERT1, APBB2, BCL6, PIM1, FCGR2A, TKT, RIN3, ZDHHC3, ETS2, ROGDI, CHST11, AFTPH, FCGR2B, PSTPIP1, ADAM17, B2M, ACER3, CD37, MS4A3, VAV1, NCOR2, CMTM6, FRAT1, KLF13, PGK1, IL10RA, LAIR1, STXBP2, USP32, TPK1, LAMTOR1, TIMP2, ADGRE3, HLA-C, USP3, MCTP1, MYADM, SHKBP1, TNNT1, LILRA5, RNF135, GABRE, MOB3B, CBX4, THBS1, TUT7, RUNX1, MAP3K5, UIMC1, UBE2D1, CAMTA1, CFLAR, LPIN2, S100B, ADIPOR2, CKLF, CSGALNACT2, LITAF, DGAT2, BEST1, LRRFIP1, CCL4L2, MAPK14, CTSH, PLAC8, PDK4, ASGR2, ZBTB7A, RASSF5, JAML, ATP6V1B2, MAP1LC3B, FAM13A, PTEN, NOTCH2, UCP2, H2AC6, ZSWIM6, KCNE1, MYL6, SIRPB1, RNASET2, CCL4, ANKRD12, ACSS2, GORAB, CD48, SLC28A3, PRKAG2, SAMSN1, CEBPB, UBC, PLCG2, GADD45B, NIBAN2, DPEP2, G6PD, RNF19B, MTMR7, ARPC5, GK, CYTH4, NPC2, CD300A, MBNL1, C9orf72, IER2, H2AC20, HSD17B11, TLE4, PIK3CB, ALOX5, POR, RNF13, PLK3, RASA3, MTF1, LTA4H, GAPDH, RHOG, CPD, SNX30, CYTIP, CITED2, NCF2, FAU, VMP1, ARL8B, BACH1, RAB11A, ITPRIP, ADAM10, TNFSF9, UBA52, TBC1D10C, ITGAL, OSCAR, ARID3B, ATP11A, SDC4, ARRDC4, ARAP1, IFI30, CDC42SE2, METTL9, MILR1, LGALS1, PLEK, SELPLG, ATP6V0D1, APLP2, GPR160, ZBTB7C, ARG1, RGL4, TCF7L2, DDIT4L, CCND3, ACTR2, PRKCD, S100A6, APOL6, KIAA0930, NCOR1, S100A4, EYA3, ATP6V1A, TALDO1, FGL2, CARD16, MSRA, SLC44A1, LIN7A, SNX27, RGS2, ACAP2, PRELID1, ATP6V1F, H1-0, NOP10, FBXW7, TSPO, CAPZA2, SH3BGRL3, MOB1A, AGRP, FES, HACD4, HPCAL1, USP48, NCF1, C16orf54, CD83, PIK3CD, ZDHHC12, POU2F2, INPP5D, RREB1, RAP1GAP2, ANGPT4, SULT1A1, KCNAB2, ARHGAP24, CD44, KLF6, LPAR1, EVI2A, JUND, FOSL1, GPX1, MAP3K8, SLC2A3, PRKCB, CCL3, DNAJC5
Column: 41592_2024_2172_MOESM3_ESM.xlsx-monocyte-genes

Paper: PMC11093744 (part 3 of 7)
